Paper: PMC13536853
Source: Rummagene, which extracts columns of genes from supplementary tables. Genes are given as human symbols even where the study used another organism, and not in the table's order.

Column: v1.xml-Table_1-Gene
Genes (7): CCR4 IFITM1 TGFA TNFRSF10A SEMA3G TEK CD14
